Paper: PMC3366172
Source: Rummagene, which extracts columns of genes from supplementary tables. Genes are given as human symbols even where the study used another organism, and not in the table's order.

Column: v1.xml-Table_1-Metalloprotienase
Genes (18): ADAMTS1, ADAMTS15, ADAMTS4, ADAMTS5, ADAMTS8, ADAMTS9, MMP1, MMP10, MMP11, MMP12, MMP13, MMP14, MMP15, MMP2, MMP3, MMP7, MMP8, MMP9
